Paper: PMC7905560
Source: Rummagene, which extracts columns of genes from supplementary tables. Genes are given as human symbols even where the study used another organism, and not in the table's order.

Column: 12935_2021_Article_1781.nxml--Description
Caption: immune cells, including CD8 + T cells, T cells (general), B cells, monocytes, TAMs, M**1**  Correlation analysis between SLC7A7 and relate genes and markers of immune cells in TIMERCorCD8 + T cellCD8BT cell (general)CD3ECD2B cellCD79AMonocyteCSF1RTAMCD68IL10M1 MacrophageIRF5PTGS2M2 MacrophageVSIG4MS4A4ANeutrophilsITGAMCCR7KIR2DL1KIR2DL3KIR2DL4KIR3DL1KIR3DL2KIR3DL3KIR2DS4Dendritic cellHLA-DQB1HLA-DRAHLA-DPA1CD1CNRP1ITGAXTh1STAT4STAT1IFN-γ (IFNG)TNF-α (TNF)Th2STAT6STAT5AIL13TfhIL21Th17IL17ATregCCR8STAT5BTGFβ (TGFB1)T cell exhaustionCTLA4LAG3TIM-3 (HAVCR2)GZMB
Genes (39): CCR7 CCR8 CD1C CD2 CD3E CD68 CD79A CD8B CSF1R CTLA4 GZMB HLA-DPA1 HLA-DQB1 HLA-DRA IL10 IL13 IL17A IL21 IRF5 ITGAM ITGAX KIR2DL1 KIR2DL3 KIR2DL4 KIR2DS4 KIR3DL1 KIR3DL2 KIR3DL3 LAG3 MS4A4A NRP1 PTGS2 STAT1 STAT4 STAT5A STAT5B STAT6 STIM1 VSIG4
